Source: Rummagene, which extracts columns of genes from supplementary tables. Genes are given as human symbols even where the study used another organism, and not in the table's order.

Genes (40): ANGPT1 ANXA5 BAX BCL2 BCL2A1 BIRC3 CASP3 CASP6 CASP8 CCL2 CCL20 CCL5 COL18A1 CPB2 CSF2 CXCL1 FLT4 ICAM1 ICAM2 IL11 IL15 IL3 IL6 IL7 ITGA5 ITGB1 ITGB3 KDR MMP2 MMP9 PLG TEK TGFB1 TGFB2 TNFRSF10B TNFRSF11B VCAM1 VEGFA VWF XIAP
Column: zdb917.nxml--Gene
Caption: divided into three functional groups regulating endothelial cell activation, endothelial cell apoptosis, and angiogenesis (**Table 2**)  Genes regulated by high glucose or high glucose plus FOXO1 siRNA in RMECsMeanEndothelial cell inflammation/activationCCL2CCL5CXCL1ICAM1IL6IL7VCAM1ANXA5CCL20CPB2CSF2ICAM2INOSSEL-ESEL-LSEL-PTGFB1TGFB2VWFIL11IL15IL3Endothelial cell apoptosisBAXBCL2CASP3CASP6CASP8TNFRSF11BTNFRSF10BBCL2A1BIRC3BIRC4AngiogenesisITGB1ANGPT1FLT4VEGFAITGA5ITGB3KDRMMP2MMP9TEKCOL18A1PLG

Paper: PMC2661587
